Gene lists read by software from the paper's tables and supplementary files (Rummagene). Names were converted to human gene symbols, whatever the organism studied; row order is not kept.

Genes (6): FLCN, FNIP1, LAMP1, NR1D1, RBM10, RIOK3
Column: ADVS-12-e06131-s001.pdf-19-RORB

Genes (5): FLCN, FNIP1, NR1D1, RIOK3, RORB
Column: ADVS-12-e06131-s001.pdf-23-RBM10

Genes (40): ADGRL2, ANKRD40, ARID1B, ATP1A1, ATP1B3, ATP2A2, ATP5F1D, BACC1, BSG, BTF3, CLTA, COPE, CTNND1, DDX6, DNAJA2, DYNLT1, EEF1E1, EIF3I, EIF5A, GAPDH, GEN1, H2AX, HSPH1, IKBIP, LSM3, MAP7D1, MRE11, MRPL12, NAT10, NDUFS1, NME2, NSMCE1, OTX1, PHGDH, PKM, POLR2E, PPIE, PPP1CB, R3HDM1, RAB7A
Column: ADVS-12-e06131-s001.pdf-25-Unnamed_0

Genes (21): RAVER1, RBM10, RPS27, SDE2, SELENOF, SLC1A5, SLC7A5, SLIRP, SRSF2, STUB1, TCOF1, THOC3, TMED10, TNRC6B, TP53, TPM3, TUBB2A, UQCRB, VAPA, XPO1, ZRANB2
Column: ADVS-12-e06131-s001.pdf-25-SH-SY5Y

Genes (40): ACBD5, ACP1, ACTBL2, ACTL6A, ACTR3, AKAP8, ANXA5, ATL3, ATP2A2, BASP1, CAPNS1, CAT, CCAR2, CHD4, CISD1, CLNS1A, CLPX, COX4I1, COX6C, DDX3X, DHFR, DNAJB12, EEF2, EIF2S1, EMC8, ERGIC1, ESYT1, ETHE1, FAM162A, FTH1, FUBP1, FUBP3, GNG12, GPRC5A, HADHA, HDAC1, HEXIM1, HSP90AA1, HSP90AB1, JUND
Column: ADVS-12-e06131-s001.pdf-25-Unnamed_1

Genes (40): LRPPRC, LYAR, MAGOH, MCM3, MRE11, MRPL39, NCSTN, NDUFA2, NEXN, NME1, NT5E, NUDT21, NUP50, NUP98, PBXIP1, PCBP2, PFDN6, PMVK, PPIL3, PRDX6, PRKAR2A, PSMC1, PSMC3, PSMD4, PTCD3, QKI, RAB10, RAB14, RAB21, RAB8A, RAB9A, RAN, RBBP6, RBM10, RFC1, RING1, RORB, RPL21, RPL35, RPL4
Column: ADVS-12-e06131-s001.pdf-25-SK-N-AS

Genes (33): RPL6, RPL7, RPL8, RPN2, RPS11, RPS15A, RPS16, RPS21, RPS9, RRP8, SCAF8, SCAMP3, SEC22B, SF3B6, SFXN3, SLTM, SMC1A, SMC3, SND1, SVIL, SYNM, TARDBP, TECR, TIMM50, TOMM40, TOR1AIP1, TPM1, TPM4, TRIM21, TUBG1, VTN, ZNF385A, ZNF638
Column: ADVS-12-e06131-s001.pdf-25-Unnamed_2

Genes (7): ACTB, FLCN, FNIP1, NR1D1, RBM10, RIOK3, RORB
Column: ADVS-12-e06131-s001.pdf-26-Primer_set

Paper: PMC12667445
